Paper: PMC4887915
Source: Rummagene, which extracts columns of genes from supplementary tables. Genes are given as human symbols even where the study used another organism, and not in the table's order.

Column: srep26964.nxml--Cytokines_Chemokines
Caption: (Table S3). Similarly, 92 and 66 differentially regulated proteins were identified 12 h p.i. (**Tables 4**)  Significant changes in the lung proteome unique to ΔpotABCD 12 h p.iITGA2RCN2NRP1ENPEPCLDN18Cdc42TUBBCD36PTGS1GSTP1PPP2R1 AATP6V1AGUCY1B3Irgm1FN1TPPP3SERPING1IgtpIigp1HLA-DQB1
Genes (6): CXCL10, LIF, IL17A, IL5, CALCA, CCL2

Column: srep26964.nxml--Protein
Genes (15): PTGS1, FN1, SERPING1, GSTP1, CLDN18, ITGA2, NRP1, HLA-DQB1, RCN2, GUCY1B1, TUBB, TPPP3, ENPEP, CD36, ATP6V1A

Column: srep26964-s1.doc-0-Protein
Caption: Supplementary Information
Genes (21): ACSL1, ABCD3, F2, TUBB2A, FASN, EPB41L2, DHX9, PTGIS, VTN, HADHA, TNNT2, APOE, IFITM3, SFTPB, IMMT, HBB, SERPINH1, FN1, LSP1, DES, FETUB

Column: srep26964-s1.doc-1-Protein
Caption: Supplementary Information
Genes (41): C8B, CORO1C, LCN2, CMKLR1, CA3, TTR, CCT6A, NUCLEOLIN, TTN, AGK, SERPINA1, VDAC1, MAOA, RCN1, CKMT2, HSD11B1, CTNND1, ARPC4, ATP2B1, ITGA1, ALDH3A1, ITGA3, EGFR, NUCB1, LGALS3, ITGA8, CPT1A, PGAM1, SLC6A14, MPP1, BCAP31, NDUFA8, LRRC59, RPL7, C5, UQCRHL, CALCRL, MAOB, LRPAP1, KRT19, MTHFD1

Column: srep26964-s1.doc-2-Protein
Caption: Supplementary Information
Genes (18): ITGB2, HNRNPU, CYBB, MYH11, COL6A3, MMP9, CFH, LTF, RPS27A, CP, SERPINA1, S100A8, ELANE, CORO1A, HP, C3, ETFA, S100A9

Column: srep26964-s1.doc-3-Protein
Caption: Supplementary Information
Genes (42): LTF, NDUFS6, G6PD, C3, ITGA2B, EPB41, CYBB, ITGB2, MTCH2, CFB, ELANE, GPI, SCN7A, MYOF, ITIH4, SERPINB1, CYC1, FETUB, HNRNPL, CORO1A, S100A9, CP, LCP1, HLA-A, DES, HP, PHB2, PGLYRP1, ARHGDIB, NDUFA9, CFH, NDUFB4, KRT18, AP2A2, PGRMC1, ALDH3A2, HSD17B4, SNCA, S100A8, DPP4, HNRNPH1, ACE
